Paper: PMC6063960 (part 2 of 4)
Gene lists read by software from the paper's tables and supplementary files (Rummagene). Names were converted to human gene symbols, whatever the organism studied; row order is not kept.

Column: 41598_2018_29472_MOESM2_ESM.xlsx-CP_vs_C-gene_id
Caption: Differential expression analysis revealed 2297 differentially expressed (DE) genes (DEGs) in CP vs C, 23**1**  Supplementary Table 1
Genes (2202): A2ML1, A4GALT, AAMDC, AASS, ABCA12, ABCA2, ABCA3, ABCA6, ABCA8, ABCA9, ABCC9, ABHD17C, ABI3BP, ABLIM3, ACACB, ACAD8, ACADL, ACE, ACE2, ACKR1, ACKR2, ACKR3, ACOT7, ACOX2, ACP3, ACP5, ACP7, ACSBG1, ACSS1, ACSS3, ACTC1, ACVR1C, ACVRL1, ACY1, ADA2, ADAM23, ADAM33, ADAMDEC1, ADAMTS1, ADAMTS10, ADAMTS15, ADAMTS16, ADAMTS18, ADAMTS2, ADAMTS4, ADAMTS5, ADAMTS9, ADAMTSL1, ADAMTSL3, ADAMTSL5, ADAP2, ADCY1, ADCY2, ADCY4, ADCY5, ADCY6, ADCYAP1R1, ADD3, ADGRA2, ADGRD1, ADGRF5, ADGRL3, ADH1B, ADH7, ADIPOR1, ADRA2C, ADRB2, ADTRP, AEBP1, AFF3, AGAP1, AGAP2, AGT, AGTR1, AIM2, AK7, AKAP12, AKR1B10, ALAS1, ALDH1A2, ALDH1B1, ALDH1L1, ALDH2, ALDH3A1, ALDH3B2, ALDH4A1, ALDH5A1, ALDH7A1, ALG3, ALOX12B, ALOX15B, ALOXE3, ALPK2, ALPK3, ALX4, AMMECR1, AMOT, AMPD3, ANGPTL5, ANK2, ANKAR, ANKEF1, ANKK1, ANKRD13B, ANKRD18A, ANKRD22, ANKRD33B, ANKRD36, ANXA6, AOC3, AOX1, AP1S3, AP2A2, AP2S1, APBA1, APBB1, APEX1, APOE, APOL1, APOL2, APOL6, APOLD1, AQP1, AQP7, AQP9, AR, ARFGEF3, ARG1, ARHGAP11A, ARHGAP20, ARHGAP33, ARHGAP6, ARHGEF10, ARHGEF15, ARHGEF17, ARHGEF25, ARHGEF26, ARHGEF28, ARID5A, ARL11, ARMCX2, ARMCX3, ARMCX4, ARMH4, ARPC2, ARPC5L, ARSF, ASAP2, ASB2, ASF1B, ASPA, ASPG, ASPM, ASPRV1, ATF3, ATG9B, ATIC, ATL1, ATOH8, ATOX1, ATP10A, ATP10B, ATP12A, ATP13A4, ATP13A5, ATP1A2, ATP1B1, ATP1B3, ATP5F1B, ATP5F1D, ATP5MC3, ATP5MJ, ATP6V0C, ATP6V0D1, ATP6V1B2, ATP6V1D, ATP6V1G1, ATP8B2, AURKA, AURKB, AVPR1A, AXL, B3GNT3, B4GALNT2, BAG2, BAK1, BATF2, BBS2, BCAR3, BCL2, BCL2A1, BCL3, BDH1, BEX2, BHMT2, BICDL2, BIK, BIN1, BIRC5, BLM, BLNK, BLOC1S3, BMAL2, BMP3, BMPR1B, BOC, BPIFC, BRIP1, BST1, BTBD16, BTBD8, BTC, BTG2, BTNL9, BUB1, BZW1, BZW2, C11orf96, C12orf56, C14orf132, C14orf180, C16orf89, C1QTNF1, C1QTNF2, C1QTNF3, C1QTNF4, C3, C5, C5AR1, C5orf46, C6, C7, CA2, CA9, CAB39L, CACNA1G, CACNA1H, CACNA2D1, CACNB2, CADM3, CADPS, CALHM5, CALML3, CALML5, CAMSAP3, CAPN6, CARD18, CARHSP1, CASP14, CASP5, CASQ2, CAV1, CAVIN1, CAVIN2, CAVIN3, CBS, CBX2, CBX6, CBX7, CCDC102A, CCDC120, CCDC136, CCDC141, CCDC8, CCDC80, CCDC85A, CCDC85C, CCL14, CCL18, CCL19, CCL22, CCL5, CCM2L, CCN1, CCN2, CCN4, CCN5, CCN6, CCNA2, CCNB1, CCNB2, CCNE1, CCNF, CCR4, CCR5, CCR7, CCT6A, CD164L2, CD177, CD1B, CD2, CD200, CD24, CD247, CD248, CD274, CD276, CD28, CD300E, CD300LG, CD34, CD3D, CD3E, CD3G, CD48, CD52, CD6, CD69, CD70, CD80, CD82, CD8A, CD96, CDC20, CDC25A, CDC45, CDC6, CDCA2, CDCA5, CDCA8, CDH12, CDH23, CDH26, CDH3, CDH5, CDHR1, CDK1, CDK14, CDK5R1, CDKN1C, CDKN2B, CDKN2D, CDKN3, CDO1, CDON, CDR2L, CEACAM19, CEACAM5, CEBPD, CEP55, CERS3, CES1, CES3, CFAP251, CFAP45, CFD, CFI, CFL2, CGNL1, CHAC1, CHI3L1, CHI3L2, CHL1, CHP2, CHRD, CHRDL1, CHRM4, CHRNA9, CHST7, CHSY3, CIAPIN1, CILP, CILP2, CKAP2, CKAP4, CKMT1A, CKS2, CLCA2, CLCN3, CLDN1, CLDN11, CLDN23, CLDN5, CLDN8, CLEC2A, CLEC3B, CLEC4G, CLEC5A, CLEC7A, CLIC3, CLMP, CLPX, CLSPN, CLSTN2, CMAS, CMBL, CMKLR2, CMPK2, CMTM6, CMYA5, CNDP2, CNFN, CNKSR2, CNN1, CNNM4, CNR1, CNTN4, CNTNAP1, CNTNAP3, COBL, COL15A1, COL16A1, COL18A1, COL21A1, COL25A1, COL28A1, COL4A5, COL5A1, COL5A2, COL5A3, COL6A2, COL6A5, COL7A1, COL8A2, COLEC12, COLGALT2, COMP, COMTD1, COPS9, COPZ2, CORO2B, COTL1, COX5A, COX6A1, COX6B1, COX7A1, COX7B, COXFA4L3, CPA4, CPE, CPED1, CPLX3, CPNE7, CPQ, CPXM2, CPZ, CR1, CRABP2, CRACDL, CRAT, CRCT1, CREB3L1, CREB5, CREG1, CRELD1, CRIP1, CRIP2, CROCC, CRY2, CRYAB, CSF1, CSF3, CSPG4, CSRNP1, CSRNP3, CST7, CSTA, CSTB, CTHRC1, CTLA4, CTPS1, CTSC, CTSF, CTTNBP2, CUBN, CWH43, CX3CR1, CXCL1, CXCL10, CXCL16, CXCL2, CXCL8, CXCR2, CYB5R2, CYCS, CYP1A1, CYP1B1, CYP27A1, CYP2C18, CYP2E1, CYP2J2, CYP2S1, CYP2W1, CYP39A1, CYP3A5, CYP4B1, CYP4F11, CYP4F2, CYP4F22, CYP4F8, CYS1, CYSRT1, D2HGDH, DAAM2, DACT1, DAGLA, DAPL1, DAPP1, DBI, DBN1, DCANP1, DCHS1, DCHS2, DCLK1, DDAH1, DDIAS, DDR2, DDT, DDX21, DDX39A, DDX60, DDX60L, DEDD2, DENND2A, DENND5A, DEPDC1B, DEPP1, DGKG, DHCR7, DHRS1, DHRS4L2, DHRS9, DIAPH3, DIO2, DIP2C, DIPK2B, DIXDC1, DKC1, DKK1, DKK2, DLC1, DLG2, DLGAP5, DLL4, DLX5, DMD, DMPK, DMRT3, DNAH1, DNAI4, DNAJB11, DNAJB4, DNAJB6, DNAJC5, DNAJC7, DNASE1L2, DNASE1L3, DNMT3B, DPAGT1, DPP6, DPT, DPYSL3, DSG3, DTNA, DTX3L, DUOX1, DUOXA1, DUSP1, DUSP14, DUSP19, DUSP6, DUSP7, DYNLL1, DZIP1L, E2F2, E2F8, EBF2, EBF3, EBNA1BP2, EBP, ECE2, ECSCR, EDA, EDIL3, EDN1, EEF1A2, EEF2K, EFCAB13, EFEMP2, EFR3B, EGFL7, EGR1, EGR2, EHF, EIF4A1, EIF4A3, EIF4EBP1, EIF5, EIF5A, EIF5AL1, EIF5B, EIF6, ELAPOR2, ELF3, ELN, ELOF1, ELOVL3, ELOVL4, ELOVL7, EMC7, EMCN, EMILIN1, EMILIN2, EMP3, ENDOU, ENKD1, ENKUR, ENO2, ENOX1, ENPEP, ENPP4, ENPP5, ENTPD7, ENTREP1, EPDR1, EPGN, EPHA2, EPHA3, EPHB1, EPHB2, EPHX3, EPN2, EPN3, EPOP, EPSTI1, EREG, ERG28, ERO1A, ERVMER34-1, ESPN, ESR1, ESRP1, ESYT3, ETHE1, ETV4, EVC2, EXO1, EZH2, F10, F12, F13A1, F2RL3, F3, FAAH2, FABP3, FABP4, FABP5, FADS3, FADS6, FAM107A, FAM110B, FAM110C, FAM110D, FAM111B, FAM13A, FAM149A, FAM162A, FAM169A, FAM171B, FAM180A, FAM180B, FAM234B, FAM25A, FAM3D, FAM43A, FAM89A, FAP, FAR2, FAT3, FAT4, FBLN1, FBLN2, FBLN7, FBN1, FBXL7, FBXO10, FBXO45, FBXO6, FBXW10B, FCGR2B, FCGR3A, FCGRT, FCHSD1, FCMR, FDFT1, FDPS, FEN1, FERMT1, FERMT2, FFAR2, FGD3, FGF7, FGFBP1, FGFBP2, FGFR1, FGFRL1, FGGY, FHIP1B, FHL1, FIBIN, FILIP1, FILIP1L, FKBP10, FKBP14, FLRT2, FLT4, FLVCR2, FMO3, FMO5, FN1, FNDC1, FNDC10, FNDC3B, FNDC4, FNDC5, FOLH1, FOS, FOSB, FOXE1, FOXN1, FOXO1, FOXRED2, FREM1, FRMD3, FRMPD1, FSTL3, FURIN, FUT1, FUT2, FUT3, FXYD1, FYB1, FZD5, FZD8, GADD45B, GAL3ST4, GALNT12, GALNT16, GALNT17, GALNT6, GAMT, GAN, GAP43, GAR1, GAS1, GAS6, GASK1A, GATA3, GATA6, GATM, GBA1, GBP1, GBP2, GBP3, GBP4, GBP5, GBP6, GCH1, GCNT4, GCSAM, GDA, GDF10, GDPD2, GDPD3, GDPD5, GFOD2, GFPT2, GFRA1, GGCT, GGH, GGT7, GID8, GINS2, GINS3, GIPC2, GJA4, GJB2, GJB4, GJB6, GJC2, GK, GLB1L2, GLB1L3, GLDC, GLI2, GLRB, GLRX, GLRX3, GLT1D1, GLT8D2, GLTP, GM2A, GNA15, GNAZ, GNG11, GOLGA8B, GOT1, GOT2, GPATCH4, GPC2, GPC3, GPC4, GPC6, GPD1, GPIHBP1, GPM6A, GPR15LG, GPR68, GPRC5A, GPRC5D, GPRIN1, GPT2, GPX8, GREB1, GREB1L, GREM1, GREM2, GRHL1, GRHL3, GRIA4, GRID1, GRPEL1, GSDMA, GSDMB, GSDMC, GSTA4, GSTM1, GSTM4, GSTM5, GSTP1, GTF2IRD2, GTPBP2, GUCY1A2, GXYLT2, GYG2, GYPC, GZMA, GZMK, H1-1, H1-5, H2AC13, H2AC14, H2AC16, H2AC4, H2AJ, H2AX, H2AZ1, H2BC14, H2BC17, H2BC3, H2BC9, H3C1, H3C10, H3C11, H3C12, H3C2, H3C3, H3C7, H3C8, H4C13, HAL, HAND2, HAPLN3, HAS1, HAS2, HCAR2, HCAR3, HDAC1, HEATR3, HELZ2, HENMT1, HEPHL1, HERC5, HERC6, HEYL, HIC1, HIF1A, HIGD1A, HILPDA, HJURP, HK2, HLA-A, HLA-DRB5, HMCN2, HMGA1, HMGB3, HMGCR, HMGCS1, HMGCS2, HMOX1, HMOX2, HOMER1, HOXB3, HOXB4, HOXC13, HOXC8, HOXD11, HOXD8, HPGDS, HPSE, HR, HRAS, HRH2, HRNR, HS1BP3, HS3ST3A1, HS3ST6, HSD11B1, HSD17B1, HSD17B2, HSF4, HSPA12A, HSPA12B, HSPA4L, HSPA5, HSPB3, HSPB7, HSPG2, HSPH1, HTR7, HTRA3, HUNK, HYAL4, ICOS, ID4, IDE, IDH3A, IDO1, IFI16, IFI27, IFI30, IFI44, IFI44L, IFI6, IFIH1, IFIT1, IFIT3, IFITM10, IGDCC4, IGFBP5, IGFBP6, IGFL2, IGSF10, IGSF9B, IHO1, IKBKE, IKZF2, IKZF3, IL17D, IL17F, IL17RD, IL17RE, IL1B, IL1RN, IL20, IL21R, IL23A, IL2RG, IL34, IL36A, IL36B, IL36G, IL36RN, IL37, IL4R, IL6, IL7R, IMPA2, INA, INMT, INSYN1, IPCEF1, IQCJ-SCHIP1, IQCN, IRAK2, IRF7, IRF9, IRS1, IRS2, IRX1, IRX3, ISG15, ISG20, ISLR, ISM1, ITGA1, ITGA11, ITGA5, ITGA7, ITGB3, ITIH3, ITIH5, ITK, ITM2A, ITPKB, ITPRID1, ITSN2, IVL, JADE1, JAM3, JAZF1, JCHAIN, JDP2, JPH2, JUN, JUNB, JUND, KANK2, KANK3, KANTR, KATNB1, KAZALD1, KBTBD8, KCNA1, KCNA6, KCNB1, KCND2, KCNE4, KCNG3, KCNIP2, KCNJ15, KCNK2, KCNK6, KCTD1, KCTD17, KIAA1217, KIAA1614, KIF11, KIF14, KIF18A, KIF18B, KIF23, KIF26A, KIF2C, KIF4A, KL, KLF12, KLF15, KLF2, KLF4, KLF6, KLF8, KLF9, KLHDC1, KLHDC7B, KLHL18, KLHL29, KLHL4, KLK10, KLK11, KLK13, KLK14, KLK6, KLK7, KLK8, KLK9, KLRB1, KNL1, KPLCE, KPNA2, KPRP, KREMEN2, KRT15, KRT17, KRT31, KRT33A, KRT33B, KRT34, KRT37, KRT6B, KRT6C, KRT75, KRT76, KRT77, KRT78, KRT79, KRT80, KRT81, KRT83, KRT86, KRT9, KRTAP1-1, KRTAP1-3, KRTAP1-5, KRTAP11-1, KRTAP13-1, KRTAP3-1, KRTAP9-3, KRTAP9-6, KRTAP9-7, KRTDAP, KYNU, L1CAM, LAD1, LAMA4, LAMA5, LAMB2, LAMB4, LAMC2, LAMC3, LAMP3, LAMTOR5, LAP3, LCA5, LCE1A, LCE1E, LCE1F, LCE2A, LCE2C, LCE2D, LCE3D, LCE3E, LCE6A, LCK, LCN2, LCP1, LDB2, LDB3, LDLR, LEO1, LEP, LGALS1, LGALS2, LGI3, LGI4, LGR5, LHX6, LIF, LIFR, LILRB5, LIMS2, LIPC, LIPG, LMNB1, LMO3, LMO7, LMOD1, LONRF2, LOX, LOXL1, LOXL2, LOXL4, LPAR5, LPL, LRATD1, LRCH2, LRFN5, LRG1, LRP1, LRP4, LRP5, LRP8, LRRC17, LRRC2, LRRC20, LRRC4B, LRRC55, LRRC8B, LRRC8D, LRRN1, LRRN4CL, LSM12, LSP1, LTBP4, LTF, LVRN, LY6D, LYN, LYNX1, LYPD2, LYPD3, LYPD5, LYPLA1, LYVE1, LYZ, MAB21L1, MAB21L4, MACO1, MACROH2A1, MAD2L1, MAGEE1, MALL, MAMDC2, MAN1A1, MAN1C1, MANF, MAP1B, MAP1LC3C, MAP2K3, MAP3K9, MAPK3, MAPK6, MAPK8IP1, MAPKAPK3, MAPT, MARCO, MAT1A, MATN2, MATN4, MCAM, MCF2L, MCM10, MCOLN3, MDFI, MDGA1, MDH2, ME1, ME3, MED8, MEDAG, MEGF6, MEIS1, MEIS3, MELK, MEOX2, MERTK, MET, METAP1, METTL9, MFAP5, MFHAS1, MFSD2A, MGP, MICAL3, MICALL1, MICU3, MIF, MINAR1, MINDY2, MKI67, MLF1, MMD, MMP12, MMP16, MMP27, MMP28, MMP9, MOXD1, MPDZ, MPHOSPH6, MPV17L2, MPZ, MPZL2, MPZL3, MRC2, MREG, MRGPRF, MRPL12, MRPL13, MRPL4, MRPL51, MRPL58, MSRB1, MSRB3, MSX1, MSX2, MT1E, MT1M, MT1X, MT2A, MTFR2, MTMR11, MUC20, MX1, MX2, MXD1, MXRA5, MXRA8, MYADM, MYBL2, MYC, MYCBP, MYD88, MYH10, MYH11, MYH14, MYOM1, MYOM2, MYOM3, MYRF, N4BP2L1, NAALAD2, NAALADL2, NABP1, NACAD, NAMPT, NAP1L3, NAPA, NBPF1, NCALD, NCAM1, NCAPH, NCCRP1, NCKAP5L, NDC80, NDNF, NDRG4, NDUFA8, NDUFB4, NDUFB9, NDUFS6, NECAB1, NEDD9, NEK2, NELL2, NETO2, NEU2, NEURL1B, NEXN, NFATC4, NFE2L3, NHP2, NID2, NIPAL4, NLRP1, NLRP3, NLRX1, NMI, NMU, NNMT, NOCT, NOD2, NOL7, NOP16, NOS2, NOVA1, NPAS1, NPDC1, NPM3, NPNT, NPR1, NPTX2, NPY1R, NR3C2, NR4A1, NR4A2, NRBF2, NRBP2, NRN1, NSDHL, NT5C3A, NT5DC3, NT5E, NTF3, NTM, NTN1, NTN4, NTRK2, NUAK1, NUCLEOLIN, NUDCD2, NUDT15, NUDT8, NUMBL, NUP210, NUSAP1, NWD2, NXPH3, OAF, OAS1, OAS2, OAS3, OASL, OBSCN, OCLN, OLFML2A, OLFML3, ORAI3, ORC1, ORC6, OSBP2, OSM, OSR1, OSR2, OTUB2, OTUD1, OTX1, OVCA2, OVCH2, P2RX1, P3H1, P3H3, P3H4, P4HA1, P4HA2, P4HTM, PA2G4, PABPC3, PAFAH1B3, PAIP2B, PAK3, PALM, PAM, PAMR1, PAPLN, PARP12, PARP14, PARP9, PARVB, PATL1, PAX3, PBK, PBXIP1, PCDH12, PCDH18, PCDH20, PCDH9, PCDHB5, PCLAF, PCOLCE, PCOLCE2, PCP4L1, PCSK1N, PCSK5, PCSK6, PCSK9, PDCD10, PDCD2L, PDE2A, PDGFC, PDGFD, PDGFRL, PDK4, PDLIM3, PDLIM4, PDLIM7, PDZD4, PDZK1IP1, PDZRN4, PEG3, PELI2, PER1, PEX6, PFKFB2, PGAM1, PGAM5, PGBD5, PGD, PGLYRP3, PGLYRP4, PGM2, PGM5, PGR, PHAF1, PHLDB1, PHYHD1, PHYHIP, PI15, PI16, PI3, PIEZO2, PIK3C2G, PIM2, PITPNB, PKD1, PKD1L2, PKD2, PKDCC, PKHD1L1, PKN1, PKP3, PLA2G2A, PLA2G2F, PLA2G3, PLA2G4B, PLA2G4D, PLA2G4E, PLA2G5, PLAAT5, PLAC9, PLAGL2, PLBD1, PLCB4, PLCE1, PLCH2, PLEKHA6, PLEKHG4, PLEKHG5, PLGRKT, PLIN1, PLIN5, PLK1, PLLP, PLPP3, PLPP7, PLSCR1, PLVAP, PLXNA2, PLXNA3, PLXNA4, PLXNB3, PM20D1, PMEL, PNLIPRP3, PNMA8B, PNP, PNPLA7, PNPT1, PODN, POFUT2, POLB, POLR3G, POM121, POMP, PON2, PON3, POPDC2, PORCN, POSTN, POU6F1, PPARD, PPARG, PPARGC1B, PPIA, PPIF, PPOX, PPP1R14A, PPP1R15A, PPP1R1A, PPP1R9A, PPP2R2B, PPP2R2C, PPP4R1, PRC1, PRDM1, PRDM6, PRELID1, PRELID2, PRELP, PREX2, PRIMA1, PRKAA2, PRKCB, PRKCH, PRKCQ, PRKD1, PRKG2, PRLR, PRND, PROB1, PRODH, PRR11, PRR9, PRRG3, PRRG4, PRSS22, PRSS27, PRSS3, PRSS8, PRUNE2, PRX, PSMA2, PSMA3, PSMA5, PSMA6, PSMA7, PSMB2, PSMB5, PSMB6, PSMC1, PSMD11, PSMD12, PSMD6, PSME1, PSME2, PSME3, PSMG1, PSPH, PTAFR, PTCH2, PTGER2, PTGIS, PTGR1, PTGS2, PTH1R, PTPN21, PTPRCAP, PTPRE, PTPRS, PTPRU, PTTG1, PXDC1, PYCARD, PYDC1, PYGM, PYROXD2, QSOX1, RAB10, RAB23, RAB24, RAB25, RAB27A, RAB31, RAB38, RAB3B, RAB3D, RAB3IL1, RAB5A, RAB5IF, RAB7A, RAB9B, RABGGTA, RABIF, RAC2, RAD51AP1, RADIL, RAET1G, RAI14, RAI2, RAN, RAP1GAP, RAPGEF3, RARRES2, RASAL1, RASD1, RASGRP1, RASL12, RASSF8, RBBP6, RBM24, RBM47, RBP1, RBP4, RBP7, RCN3, RDH12, RDH16, RECK, REL, RET, RETREG1, RGCC, RGMA, RGS16, RGS2, RGS20, RGS7BP, RHBDL2, RHCG, RHOB, RHOBTB1, RHOBTB3, RHOG, RIGI, RIMS3, RIPK4, RIPOR3, RMI2, RNASE4, RND1, RNF112, RNF122, RNF150, RNF180, RNF222, RNF223, RNF225, ROBO3, ROR2, RORC, RPL22L1, RPL28, RPS16, RPS4Y1, RPS6KB2, RPTN, RRAS, RRM2, RSAD2, RSPO3, RTN4RL1, RTP4, RUNX1T1, RYR2, RYR3, S100A11, S100A14, S100A16, S100A2, S100A7A, S100A9, S100P, S1PR3, SACK1A, SACK1C, SAMD10, SAMD4A, SAMD9, SAMSN1, SASH3, SAT1, SATB2, SBSPON, SCAMP2, SCARA5, SCCPDH, SCD5, SCEL, SCN7A, SCN9A, SCNN1D, SCNN1G, SCUBE3, SDC2, SDK2, SDR42E1, SDR9C7, SEC11C, SEC16B, SELL, SEMA3A, SEMA3B, SEMA3D, SEMA3E, SEMA3G, SEMA4A, SEMA4B, SEMA6B, SEMA7A, SEPHS2, SERINC2, SERPINA1, SERPINA3, SERPINA5, SERPINB1, SERPINB12, SERPINB13, SERPINB4, SERPINB7, SERPINB8, SERPINB9, SERPINE1, SERPINF1, SERPINH1, SERPINI1, SERTM1, SESN2, SFN, SFRP4, SFRP5, SFT2D2, SFXN1, SGCA, SGCD, SGCE, SGCG, SGO1, SGPP2, SGSM1, SH2D1A, SH2D2A, SH3BGR, SH3BGRL3, SHANK3, SHB, SHC2, SHE, SHISA6, SHOC1, SHROOM2, SIK1, SIM1, SIM2, SIRPG, SIRT7, SIT1, SKA1, SLAMF1, SLAMF7, SLC12A4, SLC12A7, SLC14A1, SLC15A1, SLC16A10, SLC16A13, SLC16A9, SLC17A7, SLC17A9, SLC18B1, SLC1A2, SLC1A7, SLC22A15, SLC22A17, SLC23A2, SLC24A3, SLC25A10, SLC25A15, SLC25A27, SLC25A29, SLC25A33, SLC25A42, SLC25A44, SLC25A5, SLC26A9, SLC27A1, SLC27A3, SLC28A3, SLC2A1, SLC2A10, SLC2A13, SLC31A1, SLC35B1, SLC35D4, SLC38A4, SLC39A2, SLC39A4, SLC39A6, SLC43A1, SLC46A2, SLC4A11, SLC52A3, SLC5A1, SLC6A11, SLC6A14, SLC6A15, SLC6A17, SLC6A2, SLC7A1, SLC7A11, SLC7A5, SLC7A8, SLC8A1, SLCO4A1, SLFN11, SLIT2, SLIT3, SLITRK4, SLITRK6, SLURP1, SMARCA1, SMIM3, SMOC2, SMOX, SMPD3, SMPDL3B, SMTN, SMURF2, SNCAIP, SNCG, SNED1, SNRNP25, SNTB1, SNX10, SNX20, SOCS2, SOCS3, SOD2, SORBS1, SORBS2, SOSTDC1, SOWAHB, SOX13, SOX17, SOX5, SOX6, SOX7, SOX9, SP110, SP8, SPIN4, SPNS2, SPOCK2, SPON1, SPON2, SPRR1A, SPRR1B, SPRR2A, SPRR2B, SPRR2D, SPRR2E, SPRR2F, SPRR2G, SPRY1, SPRY2, SPRYD4, SPTLC2, SPTSSA, SQLE, SQOR, SRGAP2, SRM, SRMS, SRPX, SRPX2, SRXN1, SSC5D, SSPN, SST, SSTR2, ST14, ST3GAL3, ST6GALNAC1, STAB1, STAB2, STAC, STAP2, STARD13, STARD8, STARD9, STAT1, STAT3, STC1, STIL, STK32B, STRIP2, STS, STUM, STX2, STXBP6, SULF1, SULT2B1, SURF2, SUSD4, SVEP1, SYBU, SYDE2, SYNE1, SYNE3, SYNM, SYNPO2, SYT17, SYT8, SYTL4, TACC1, TACR2, TAFA5, TAMALIN, TBC1D19, TBC1D24, TBC1D8B, TBX15, TBX18, TC2N, TCAF2, TCEAL3, TCEAL7, TCIM, TCN1, TCN2, TDP2, TECR, TENM1, TENM2, TENT5A, TFDP1, TFPI, TFPI2, TGFA, TGFB1I1, TGFB3, TGFBI, TGFBR3, TGM1, TGM2, TGM3, THBS1, THBS3, THEM5, THOC3, TIE1, TIFAB, TIGAR, TIGIT, TIMCC, TIMM13, TIMM17A, TIMM8B, TIMP2, TIMP3, TINAGL1, TIPARP, TJP2, TK1, TLCD4, TLE1, TLE2, TLE3, TLL1, TLN1, TLN2, TLR4, TMC5, TMEM116, TMEM117, TMEM119, TMEM123, TMEM132B, TMEM132C, TMEM165, TMEM200A, TMEM208, TMEM255A, TMEM35A, TMEM40, TMEM43, TMEM45A, TMEM45B, TMEM47, TMEM51, TMEM54, TMEM79, TMEM86A, TMEM8B, TMPRSS11D, TMPRSS13, TMPRSS4, TNFAIP3, TNFRSF21, TNFSF10, TNIP1, TNNC1, TNNI2, TNNT1, TNNT2, TNNT3, TNS1, TNS2, TOMM40, TOP2A, TPBG, TPD52L1, TPI1, TPM2, TPPP, TPPP3, TPST1, TPX2, TRARG1, TREX2, TRIM14, TRIM16, TRIM21, TRIM22, TRIM25, TRIM45, TRIM62, TRIM7, TRMT6, TRPC1, TRPM6, TRPV3, TRPV6, TSC22D1, TSC22D3, TSHZ2, TSPAN15, TSPAN2, TSPAN33, TSPAN4, TSPAN8, TSPYL2, TST, TTC21B, TTC38, TTC39A, TTC39B, TTC9, TTK, TTLL7, TUBA1C, TUBA4A, TUBB3, TWF1, TWIST1, TXNDC17, TXNL1, TYMP, UBALD2, UBE2C, UBE2F, UBE2L6, UCHL1, UCP2, UFD1, UGCG, UGT3A2, ULBP2, UNC13C, UNC93A, UPP1, UQCRH, UQCRQ, USB1, USH1G, USP18, USP2, USP9Y, UST, UTP3, UTP4, VAMP8, VANGL2, VCAN, VDAC1, VEGFC, VGLL3, VILL, VIPR1, VNN1, VSIG10L, VSNL1, VSTM2L, VWA2, WARS1, WDR53, WEE1, WFDC1, WFDC12, WFDC5, WFS1, WIF1, WNK2, WNT11, WNT2, WNT2B, WNT5A, WNT7A, WNT7B, WSCD1, WSCD2, XAF1, XDH, XKRX, XPNPEP2, YOD1, ZBP1, ZBTB10, ZBTB16, ZBTB7C, ZC3H12A, ZC3H12D, ZCCHC24, ZDHHC11, ZDHHC13, ZDHHC15, ZDHHC21, ZFAND2A, ZFAND6, ZFP14, ZFP2, ZFP36, ZFP36L2, ZFP82, ZFPM2, ZIC1, ZIK1, ZKSCAN3, ZKSCAN7, ZMAT1, ZNF10, ZNF135, ZNF165, ZNF185, ZNF208, ZNF221, ZNF248, ZNF251, ZNF256, ZNF257, ZNF273, ZNF296, ZNF320, ZNF329, ZNF347, ZNF354C, ZNF385B, ZNF385D, ZNF404, ZNF415, ZNF418, ZNF423, ZNF429, ZNF43, ZNF439, ZNF449, ZNF469, ZNF471, ZNF506, ZNF528, ZNF546, ZNF559, ZNF573, ZNF577, ZNF583, ZNF585B, ZNF608, ZNF626, ZNF662, ZNF667, ZNF676, ZNF727, ZNF737, ZNF793, ZNF83, ZNF844, ZNF850, ZNF862, ZNF880, ZNF90, ZNF91, ZSCAN18, ZWINT
